Paper: PMC6923368
Source: Rummagene, which extracts columns of genes from supplementary tables. Genes are given as human symbols even where the study used another organism, and not in the table's order.

Column: 41598_2019_55153_MOESM1_ESM.xls-up_T_vs_C-Unnamed_14
Caption: In total, **1**  Supplementary file1
Genes (94): ABCC10, ACSS1, ACTN4, ADA, ADCY7, ANKRD17, ANXA6, AP1B1, APOBEC3C, ARID1A, ARID3B, ATP9A, AXL, BMPR2, CAPZB, CCNI, CCS, CES2, COQ2, CRAT, CYB561A3, DCAKD, DDX17, DPP9, DYSF, ECE1, ENO1, ERGIC3, FAM53B, GNB1, GRN, HIRA, IFI6, IGFBP4, IRF1, KANSL1, KATNAL1, KIAA1958, KPNB1, KRT17, LDLR, LIMK1, LMNB1, LPP, MAN1A2, MED1, MRPS10, MTPN, MYO1F, MYO9B, NCOR2, NOMO1, NPLOC4, NRDC, NRG2, NSD1, NXN, P4HB, PARP12, PDAP1, PDE4B, PDIA3, PGAP3, PGS1, PI4KB, PIK3C2B, PREB, RAB35, RNPEP, RPTOR, S1PR2, SATB1, SEC61A1, SLC1A5, SLFN12L, SMURF2, SPATA13, SREBF2, STAT2, SULT2B1, SYMPK, TJAP1, TMEM120B, TRA2B, TRIM29, TRIP12, UIMC1, VPS37B, WWP2, ZC3H7B, ZDHHC5, ZNF394, ZNF573, ZNF732

Column: 41598_2019_55153_MOESM1_ESM.xls-down_T_vs_C-Unnamed_14
Caption: In total, **1**  Supplementary file1
Genes (106): ABHD2, ACTR3B, ACTR6, ADAM22, ADAM9, ADD3, AEBP2, ASAP1, ASPH, ATE1, ATP8A1, ATXN10, B4GALT6, BAGE4, BRWD1, CAPRIN1, CAPZA1, CD109, CHMP5, CLNS1A, CNST, CRBN, CUL2, DCBLD2, DENND1B, DEPDC5, DGKD, DNA2, DOCK1, ERBIN, ETFA, FAM216A, FBXL17, FLI1, FNIP1, FOCAD, FUT8, GFPT1, GNAQ, GRB10, GSK3B, HACE1, HNRNPLL, INPP4B, INPP5A, KDM4B, KLHDC1, LYPLAL1, MAP2K4, MAP3K5, MBOAT2, MCTP1, MEMO1, MRPS35, NDE1, NIPSNAP3A, NNT, PCCA, PDK1, PDLIM5, PHF7, PHKB, PHLPP1, PIK3C3, POLI, PRELID2, PRKACB, PRKCB, PRUNE1, PTPN12, RAB5A, RALBP1, RBM33, RBM39, RGPD5, RHEB, RICTOR, RPL5, RTN4, SCAF8, SCLT1, SEC22A, SLC20A1, SLC30A6, SLC35F5, SLC60A2, SLMAP, SMAD5, SNRNP48, SNX14, STK3, STT3B, STXBP5, SUZ12, TBC1D14, TC2N, TDRD3, TIMMDC1, TPTE, TRAPPC9, TTC13, TUBGCP4, TUT7, UIMC1, USP32, ZNF292
